Paper: PMC11163796
Gene lists read by software from the paper's tables and supplementary files (Rummagene). Names were converted to human gene symbols, whatever the organism studied; row order is not kept.

Column: 13045_2024_1562_MOESM1_ESM.pdf-0-Antigen
Genes (14): ITGB1, CD34, SLAMF1, GP5, CD4, ITGB2, ITGA2B, PTPRC, CD5, SELPLG, CD8A, ITGB3, CD19, CD9

Column: 13045_2024_1562_MOESM1_ESM.pdf-2-Cytokine; 13045_2024_1562_MOESM1_ESM.pdf-3-Cytokine
Genes (18): LIF, IL6, IL9, IL7, CCL5, CCL2, IL17A, CXCL10, IL15, VEGFA, IL13, CALCA, IL10, CXCL9, IL5, IL4, IL3, IL2
